Paper: PMC6105712 (part 4 of 7)
Gene lists read by software from the paper's tables and supplementary files (Rummagene). Names were converted to human gene symbols, whatever the organism studied; row order is not kept.

Column: 41598_2018_31102_MOESM4_ESM.xls-Gene_lists-Unnamed_0
Caption: Table S3
Genes (652): MINDY2, MDM2, SPOPL, KLHL36, CHIC1, MAP2K4, PAIP1, B3GNT9, H3C7, RFTN1, ZDHHC20, QSER1, HNRNPA1L2, HIP1, NQO1, MED28, PDK4, SYNE3, HNRNPU, C2, IRAK3, EMC9, NFIB, IDNK, NBPF14, CYP1B1, ZNF300, TMTC4, FOXO1, TLR3, PJVK, PYCARD, NEIL1, TXNDC16, FANCL, MZT2B, EFHD2, RASD1, ZNF268, ERMARD, PPM1D, TTC33, LTB4R2, ZNF567, CCL2, RAB2B, TRANK1, FAM217B, LMOD2, PFN2, TRAM1, TUB, MT1X, ZNF235, LMBRD1, NBPF9, EID2B, CDNF, TMEM87B, MT1M, CTSO, MCCC2, PARP14, PABPC5, ZNF91, B4GALT6, NUDT6, MEGF10, SNX16, PGM2, NAP1L3, RAB11FIP1, CAD, SCPEP1, SLC30A1, HPS3, PSME1, HSD17B11, ZNF667, MT1F, NFIA, INSYN2A, SLC25A12, BEST3, PRKACG, DOCK1, SLC40A1, PLSCR4, MEX3A, CEP126, GASK1B, ANKRD36, HDAC4, C9orf72, TOGARAM1, ZFP30, FYCO1, ZNF611, ZNF264, SPX, FUCA2, LPAR4, ZSWIM4, ZNF283, PMS2, ZDHHC15, CCDC8, IL1R1, CCDC144A, CADM2, DGLUCY, CYP27A1, GPC4, DMBT1, NRCAM, PROX1, N4BP3, TUBE1, FLT3LG, GUCY1B1, ANGEL1, PCDHB14, RPS6KA3, OXER1, PTCHD4, SEPSECS, MAP3K12, TRPC1, FNDC3A, B3GALT6, FAM169A, CDKN2AIP, DDB2, ZNF652, MAP3K1, RAD51C, FAXDC2, ESYT3, ZNF100, FRZB, PCDHB12, ZMAT3, HSD11B2, NCOA1, CREBRF, PPT1, PPARGC1A, CYFIP2, ALG10, ZNF549, ZNF583, HSBP1L1, ZNF141, RARRES1, KAT2A, KIF16B, ZNF783, CLDN12, BMERB1, ARL4C, PIK3C2A, MUC20, C6orf47, CRISPLD2, KY, C3orf38, MSH2, BEX4, EGFR, MT1E, SYT11, SGSM2, GRPEL2, ZNF736, KIAA0825, PVALB, COIL, GDAP2, ZC3H6, PTBP2, TRAK2, WASHC4, ZNF267, TMEM150C, C1RL, CDC7, ING4, KCND2, ZNF618, TUBGCP3, ZNF429, ATXN3, PHYH, MCUB, EFS, B4GALNT3, CCNE1, PAPPA, CCNYL1, RPS6KB1, MOV10, ALDH3A2, CDC42SE2, IL10RB, NAA38, OR10G8, CASP9, ADHFE1, KBTBD3, STAMBPL1, ERI2, ZNF718, KLHL5, FAM120C, PNMA1, MRPL34, DNAJC28, DCLRE1A, CYGB, SPMIP4, RBBP9, MMP19, PDE3A, PMAIP1, LZIC, NBPF1, MRPS17, C2CD5, WLS, SAMHD1, MRPL36, SECISBP2, TAS2R14, SOX4, RNASEH2B, CHD7, TMX3, EYA4, SPRY1, SP4, CRYL1, ZNF527, ABCA1, STOX1, FGF2, H1-6, HSD17B14, KITLG, ABCC5, NEK4, ZNF260, DNAI3, ST3GAL5, CDKL5, PRAMEF10, SUPT4H1, IGIP, BDH2, N4BP2, APOC1, OTOF, EPHX1, OLFML2B, HACD3, BBS1, PLCB1, GADD45G, RSBN1L, ZBTB44, TRIM9, PIK3R1, NR1D1, PARP8, MTCL3, SLC25A42, SEC31B, BBS7, HAUS1, SAT1, NUDT21, PIK3IP1, ERO1B, FGF11, NHLRC3, SAMD9L, SERPINB9, ELOVL3, SLC46A3, DTX3L, ALG10B, ARSB, AKR1C2, LRRC37A, SLC25A34, UBA7, PCED1A, PCMTD2, PCGF6, BMP2K, KAT2B, ZNF180, ZNF470, GPHRA, SLC25A27, JADE2, SYPL1, RRM2B, ZNF780A, ZNF566, PPIC, SPDYE2, CDIPT, TP53INP1, FOXD4, IRX3, AVL9, PRIM1, VAMP1, NET1, SLC36A4, RAB27A, SLC16A9, GATM, TSPYL2, MPPE1, BAZ2B, CABP7, SGSH, ATG10, CNOT6, ZNF836, KLHL24, ZNF420, ZNF486, ZNF521, BOC, MMAA, ASAP1, SPATA6, TTC39C, TRIAP1, PCDHB13, PCDHB15, LSM11, PPARA, ZNF383, FBXO36, NOTCH1, NBPF11, SESN3, RASA4B, ZNF543, CNIH2, SPATA18, TMEM65, FHAD1, SLC24A1, TRO, HSPA4L, ZNF25, PLAAT4, SENP1, EDNRA, ZNF430, IMPA2, MYOZ2, AADAT, DHTKD1, TMEM267, CBX6, SVEP1, TLCD1, LONP2, GHR, FAM222B, NAAA, CYP4V2, NIPSNAP2, CPT1A, ASPA, FAM216A, ARRDC4, GSTA4, SPRR2A, ANKRD10, NEU4, KLHL42, PTPRU, TMEM25, PRKN, ZNF568, ZNF284, RFX7, ACYP1, ATP9A, SLC7A4, WDR19, MEST, SULF2, NUDT14, LRRCC1, H3-3B, ZNF45, DLG2, USP49, TFB2M, ANKRD26, SLC7A8, NT5M, FAABTP, HOXA5, PXK, VHL, RDH10, CSAD, IFI16, POLL, SYTL3, CECR2, MBLAC2, PTEN, FAM8A1, ZNF483, GSTT2B, OXCT1, CADPS2, PCMTD1, CXCL12, GRK3, LYZL2, MXRA5, SAMD9, DDTL, ABITRAM, DMXL2, ZNF615, GAB1, ATP23, UST, VAMP4, KBTBD8, DTNA, GLMP, SSX2IP, TAP1, EMP2, SMAD5, EFEMP1, KCNMB4, TCP11L2, CCP110, SLC24A3, ZNF708, CMTM3, POU5F1, SCD5, ABAT, FBXO22, SLC38A6, COL14A1, MKNK2, IFI44, PIEZO2, GNAT1, DHFR2, ZFP90, SNRPN, EFCAB7, SLC16A6, RETSAT, TMEM245, HPRT1, ZNF83, CILK1, TRMT5, ZNF614, TRIB2, HMOX1, FDXR, ECM2, PRMT6, DENND11, PPIL6, FBLN7, ZFP14, GNPDA2, PAG1, MIMS2, ZNF559, BTBD8, ARHGAP28, TYMS, BLCAP, RFK, C1S, MAGEA12, SHFL, SLC47A2, RNF213, MAPK6, ZNF658, RAB8B, GSR, CLEC2B, MBNL3, PGM2L1, ZNF37A, NLRP1, PODN, ZNF711, PLCXD1, THRA, UMPS, CARF, DENND6A, PSMB8, NMD3, SLF2, ANKRD13A, ZNF714, C5, CPEB3, MANSC1, CASTOR2, TUBD1, HACE1, PCYOX1, VSIG10, ZNF468, KBTBD7, ZC3HAV1, PARP9, GRAMD1B, EPB41L2, NAP1L5, THYN1, AUH, VWA8, NIPSNAP3B, FNIP2, IL34, TFAP4, ZNF610, ERFE, ZNF226, HSDL1, SUPT3H, ZCCHC14, ZNF763, USP12, HSPA9, ENTREP1, ZNF669, SLC38A7, ATPAF1, CMBL, ARLN, DRAM1, SNN, TXNRD1, IRF2, TLR1, CDK8, KIF3B, TRIM16, SP110, SLC38A3, DENND5B, GDNF, ADAR, INSR, NBPF12, ZNF227, KIAA1671, HNMT, IRAK1BP1, KCNH2, ZNF577, GABRE, ACER2, TCEA3, CTNNA3, RBL1, SMC6, DIS3L, TEAD2, LACTB2, IFT56, THRSP, USP16, SLC12A7, BBS2, FAM13C, VWCE, PIPOX, YPEL3, ZNF585B, GPM6B, KIAA1755, PXYLP1, PRTG, IGF2BP2, DDO, GJD2, ERAP2, PRTFDC1, SAP30L, ANKRD16, TGFBR1, STX3, ZNF704, CLIP3, RALGPS2, TSPAN11, PLD6, SKIL, TSSK3, IFT70A, LACTB, MACROH2A2, RNF26, CNP, CDKN1C, TRIB1, DDX3Y, TMOD2, IGDCC4, EPHB2, FGL2, PDE6D, TRIM22, VANGL1, UBE2L6, INKA2, DOK4, RMDN2, KLHL15, PCDHB8, ZNF224, RALGAPA2, ZNF554, UNC119, PPIL3, NBPF10, PIGB, ERAP1, SLC49A4, KLF9, HBP1, MBTD1, WWC2, SHPK

Column: 41598_2018_31102_MOESM4_ESM.xls-Gene_lists-Unnamed_1
Caption: Table S3
Genes (1082): POPDC3, DHRS7, GNB4, PREX1, ITPR3, CELA3A, STAT1, ATP23, ZNF714, SLC25A27, USP27X, SLC39A3, TMED8, HEXD, SENP2, RPS6KA6, ZNF615, ZNF284, GCLM, REEP2, ACOT1, YIPF1, MIMS2, DENND6A, ZMYM3, EMP1, ALDH2, ALDH3A2, ANO4, MX1, NCOA2, RAMAC, SSX2IP, MTFR1, FAM135A, TNFSF18, FNBP1L, TCF7L2, VAMP4, ELF4, EFR3B, GCFC2, PARP6, GRIA1, CAVIN2, LGMN, MIEF1, MPZL3, SAMD9L, ANO8, NLGN2, SLC35A3, ZBTB1, ZNF613, CNP, GCC2, G6PD, B3GALT6, DYNC1I1, LAYN, CAMK2G, HACD2, STK4, PIP4K2C, UHMK1, ABHD18, SLC7A8, SLC35F2, ZNF845, SMURF2, IL18, COBL, RBBP8, H2AJ, SPATA6, APOC1, H3C7, CTNNBIP1, EPN2, AKR1C2, IFT52, KIF21A, TM7SF3, ZNF566, RFK, PIEZO2, PDP2, SLC17A5, SMIM8, SMYD3, PARM1, ERMAP, KLHL4, ZNF611, CBX6, PCSK6, SCN2A, TTLL7, SLC22A5, VWA8, KCTD2, STPG1, CYB561D1, TMEM243, EVI5, NEO1, ZNF582, NECAP1, KCNMA1, ZDHHC18, C6orf15, STYK1, SLC39A11, CLIP3, IFI6, SLC30A7, BEND7, IGF2BP2, EPB41, SQOR, GPRC5A, ADAM23, SPIN3, ZNF354A, MAMSTR, RFFL, ZNF23, STX6, NLK, AUH, ZNHIT6, MAPK8IP1, KIAA1328, CXCL12, GSG1, PARP9, EPHB2, ARL17B, COQ2, SPATA13, HNMT, PDE8A, C6orf47, IGFBPL1, BRWD3, ATP13A2, HTATIP2, ZNG1A, ADM, CPEB1, MRPS17, C17orf100, TMEM25, SLC2A3, DRAM1, ZNF727, C9orf72, ZNF329, CRHBP, SAMD9, ZNF782, ZNF100, RNFT2, HOMER1, RDH10, PTGES, EEIG2, ZNF264, TNKS2, DFFB, ZC4H2, CDC42EP4, HDGFL3, DNAJC12, AOX1, NHERF1, DDX60, HS3ST5, H2BC9, AP5B1, DNAJC28, DCAF17, HSBP1L1, RETREG1, RBBP9, MED21, VCL, PLA2G12A, FANCL, ZNF25, CDO1, PAFAH1B3, ABRACL, TBCCD1, TNFSF12-TNFSF13, BBS7, ABCC2, SLC39A6, STAT2, MBTD1, MAP2K4, INHBB, RAVER2, MYD88, CMTM3, KCNK6, CDH8, CLTC, ZNF462, MAP9, ZFP36L1, ACSF2, ARHGEF26, ZC3HAV1, SFMBT2, TMPRSS7, CCND3, SMOX, MTCL3, UBE2E3, IL15RA, RNF144B, CAMTA2, FBXO21, AP3B1, ATP6V1A, HIBCH, HMGN5, EPHA2, SPRR2A, PARP15, MX2, RNF135, MR1, USP31, ZNF675, PRKAG2, ERG28, CAMK2N1, SLC38A4, CLCF1, NET1, PTCHD4, UBXN2B, ZMAT3, NXPE3, ZNF267, UBN1, STX18, TNRC6A, PEG10, ZNF232, CNRIP1, TM4SF20, TSPAN2, PHACTR1, SETBP1, FHL2, ADAM12, JAK1, HSDL1, VEPH1, BNC2, GULP1, ZNF429, IFI44, ADAR, TMEM171, NAA35, MADD, MOV10, LIPH, MT1A, UBXN8, PTPRU, GBP3, BLOC1S2, GTF2F2, WIPI2, OSR1, ZNF354C, GALNT16, GSR, NENF, ZFP69, KIAA1143, TNFRSF9, DNAJC24, LGALSL, SRI, ZDHHC16, MOCOS, KCND3, THEM4, SOX9, MAP3K3, COG5, ACTR3C, DDHD2, PTEN, NAP1L5, GABARAPL1, BMAL2, OSBPL11, ZNF594, ERAP1, NBEA, NCOA7, SPTLC1, PLSCR4, CCDC125, GRK4, ZNF461, CNEP1R1, PAQR3, KLHL36, KBTBD8, SSX4, AVL9, ZNF32, BIRC3, PCCB, LRIF1, SMIM13, DIO2, PPL, MEST, IFITM1, DCUN1D4, FGF5, PLAAT5, ZNF345, PARD6A, RAF1, ZNF738, ROBO1, TBC1D8B, HYKK, EFNA4, NOCT, UBE2L6, ZNF154, RPP40, ZNF300, BCAT2, MACIR, RASA4, CHIC2, PTX3, DCAF10, AKR1B15, PDK4, ZNF514, NBPF1, SLC30A1, CPA4, RASA4B, ZNF560, TIGD7, PALS1, TRAM1, SLC12A7, SLC9A4, TRIM2, PAPSS2, ZNF774, SLC41A2, PCDH9, FBXW10, KCNH2, TXN, RBCK1, SOX13, SGPL1, CNTD1, IFIT1, CEP290, SH3RF1, AKR1C3, KIAA0319, ADSS2, TENM4, CRYL1, ELMOD1, REEP3, CEP120, SLC46A3, UBA7, SCAMP5, NABP2, COL14A1, ZNF793, EGFR, SBF2, TMEM198, GPAM, RCOR1, PFN2, ACP6, ZNF783, TMEM116, DISP2, ADRA2A, TCN2, POU4F1, SNX16, NCOA3, FGD6, SKIL, TMOD3, COTL1, ME1, ABL2, CD2AP, MSS51, TNFSF15, ABCA1, FBXO22, FOSL1, ARHGAP18, TKT, POLR3G, B4GALNT1, YPEL3, MRPL34, ARV1, SCN3A, IMPA1, XKR6, PAMR1, RIMBP3B, MYCBP2, TGFBR1, VPS41, MAB21L1, NFATC3, SCD5, CLDN1, CASP4, RIGI, RALGAPA2, GLTP, SGSH, ZNF37A, SMARCD1, PARP12, WASF1, RELL2, MORN4, PHF11, UCHL1, ESYT3, SLC25A12, ARHGAP26, LHX4, TRIM45, PRKCI, NAP1L2, EPHX1, GDAP2, SEMA3E, ASIC1, ULK2, PPIF, SFRP4, ZNF585A, ZNF699, XDH, TFPI, LRATD1, USP18, GPRIN1, ZNF568, ADRA1B, SLC40A1, PRAMEF10, ZDHHC13, LBR, NAGPA, TMEM267, SAMD5, MPZ, ZNF883, EFNA5, FGF2, NHERF2, TGFBR2, DCLK2, RAB27B, LACTB, HSPA2, EFR3A, TLR3, IGFBP6, SAMHD1, UST, PLD5, DOK4, PDE5A, FAABTP, TFCP2L1, PPP1R9A, SUPT4H1, SLC7A11, IPO13, NDRG3, MEGF9, HSD3B7, TTPAL, NRCAM, ENPP5, FGF1, RAPGEF2, ZNF91, TNFRSF14, TM4SF4, SLC2A12, CHKA, APLF, RAB3GAP1, CISD1, FUCA2, SRPK2, WFS1, MCCC2, SLC25A17, ITGBL1, CCDC30, ZNF846, IRAK1BP1, IFITM2, COMMD8, CA7, DTD2, MBLAC2, GABRE, TBC1D14, CYP26B1, GCLC, GXYLT2, MGST1, ARSK, PLBD2, TM2D2, PLA2R1, ZNF607, DYM, USP12, ACER2, UBAP1, IFIT3, NFKBIE, TMEM160, ABHD6, CRAT, N4BP2L1, TMEM65, SEMA4F, ZSWIM6, WDR76, PLCB4, CROT, RPL39L, CDC50A, STXBP6, XAF1, MOCS2, ZNF570, ATP2B4, LY96, RRM2B, SCPEP1, CD320, ABHD17C, SGK3, MINDY2, CCL27, ZNF141, ARRDC3, PITPNM2, FAM222B, CEP15, PDCD1LG2, ZNF836, SRSF8, CLN3, IFI27, OR2M5, PCNX2, NMI, MYBPHL, SLC36A4, LRRC37A3, ATP8B1, TUBE1, ZNF658, STON2, PIERCE1, ARRDC4, FIG4, PEX6, ARHGEF35, USP54, CASK, MYPOP, FAM219A, H2BC11, AP1AR, MALT1, GSAP, ZNF630, SRXN1, MCTP1, ALG6, MVB12A, OPN3, HFE, SNN, LCLAT1, CLGN, MAP3K5, GNPDA2, RAB3B, COL8A1, LRBA, CLIC2, PDE6D, TRIM9, PPP2R2B, UBE2V1, NAAA, NIPSNAP3B, H3C10, TCFL5, NUAK1, SMS, SVBP, PAIP2B, BAIAP2L1, CACNB3, AKR1B10, PITHD1, SLC49A4, HPRT1, ZNF283, IGFBP7, MYADM, CHML, FAM180A, CDR2, SYT11, POGLUT2, CYBRD1, SLC48A1, CEMIP2, SCN3B, TMEM87B, HERC6, GNPTAB, LRIG3, INTS6L, C1QTNF1, SPTLC3, BLVRB, MRPL36, APOL2, HSD17B11, EYA1, TRIM16, C3AR1, OXCT1, CPVL, ABCC3, FAM13B, DLG5, LPCAT2, SPAST, SH3D19, PLSCR1, ENTPD4, PNP, RWDD3, ANKRD28, MMD, SOX15, ABCD2, FGL2, PTBP2, FMR1, BHMT2, SPATA18, UPF3B, MOXD1, KRT34, ANXA3, PTPRQ, SLC39A8, LRRC8B, SHANK2, ANKFY1, SH2D4A, SORCS2, SLC2A10, ATG9B, XPA, RBL1, NIPSNAP3A, STAMBPL1, DHCR24, ZNF418, AFTPH, ABHD5, PISD, SEC11C, KLHL42, ZNF184, NMB, ANG, ZNF117, CEBPE, IDH3A, IGDCC4, PRRG4, XTBD1, GHR, SERP2, SCN8A, ZNF219, PIGB, ACCS, SLC1A1, KRT7, C1orf53, RAB8B, ZC3HAV1L, GREB1L, CENPO, GINM1, STEAP3, IFI44L, FETUB, CREBL2, H2AC1, AADAT, OGFRL1, DEDD2, TEAD2, ZNF799, ATL1, ERAP2, ENPP4, IDE, MT1X, C19orf73, FANCF, ESM1, DOCK1, OR2J3, CDKL4, KIAA1671, CDK14, SHFL, FAT4, ZXDA, STAT5A, ELOVL5, NBPF3, KCTD7, LPXN, VPS13A, GBP1, TAP1, ZNF814, FERMT1, NIPA1, RHOD, FJX1, ZNF521, SP110, ILRUN, TRANK1, ACKR3, CYB5R4, UNC119, VPS4B, PCYT1A, ZDHHC15, MOK, CLDN15, PRIM1, EDN1, ATPAF1, KIF3C, AP1S1, DAAM2, NMRAL1, ISG15, PSORS1C1, HERPUD2, YKT6, SLC31A2, ARHGAP28, GDPD1, CYB5D2, PARP14, AHCYL2, TMEM178B, CLU, KLF10, IGFBP5, COQ3, PIGM, SPOCK1, ACER3, PTPRK, TWSG1, ZNF808, EPHA4, ABHD15, TTC39C, LYRM7, MT1E, COMMD7, THAP10, NCOA1, NLRP10, PPIP5K1, TRIM21, SYNPO, ANKRD2, GPR137B, OAS2, APOL1, CEP126, ZNF248, CCDC148, VGLL3, LHFPL2, GLIPR1, PTPN14, PLS1, SLC15A3, CDCA7L, POMGNT2, SLC9A2, PPIAL4G, RNF213, PCSK1, OSBPL3, CD83, GLA, LSM11, CADM4, VAMP1, HGSNAT, DIRAS3, HACE1, MLXIP, ZNF518B, YIPF6, FAM91A1, SPR, SFN, MT2A, IL15, IL34, PUS7L, TAGAP, GALNT5, TIPE1, FAM111A, UVRAG, CYP2R1, BPHL, SH3BGRL2, EPSTI1, ATP1B1, FLNB, CHIC1, ZNF436, ANKRD13A, CPT1C, OAS3, KIF16B, ATG16L1, LRIG1, DHRS11, AP3B2, KANSL1, L3HYPDH, SNX24, ZNF430, VSIG10, QPRT, FUCA1, GPR135, SLC16A13, ING4, LYSMD2, IFIH1, TRIAP1, ABCC5, KIAA0930, MYBL1, DEFB113, BST2, SLC47A1, FGFR1, GAL3ST4, FAS, LACC1, OCIAD2, ZNF320, ARRB1, EID2B, DDR1, CFAP20DC, BBS9, MRFAP1L1, MDM2, TST, DPYSL3, HNRNPA1L2, TUBG2, SLC24A3, STXBP1, RRAD, ARL17A, KIAA0513, DENND1B, HCN3, C11orf71, TMEM217, STARD3NL, FYCO1, DOCK5, FAM171B, C1RL, BMERB1, OAS1, ZNF705G, PNPLA3, FBXW10B, TMTC4, LRP11, VHL, ZNF180, VNN1, THOC3, DNM1L, PGAM1, DTX3L, CCDC85A, SLC16A4, STS, CALCRL, TUBB2A, PPT1, PLAAT4, RAB8A, OXTR, CDON, MAP2, SLC9A6, DUSP5, HKDC1, PATJ, OR7A5, SFXN1, PIP4P2, KIAA1217, PACC1, RETSAT, CMTM4, GDAP1, MT1F, MEX3A, INKA2, MAN2B1, NQO1, CEL, PAIP1, SPRED1, ZNF578, SLC35B4, FRRS1, TSPAN12, CAPN2, CDK7, INPP4A, LY6E, ZSWIM1, SLC25A23, ARPC5, PGM2L1, EDNRB, DNASE2, P2RX4, IL17RA, ZNF266, ZSWIM4, SRGN, CPNE8, FLVCR1, SLC18B1, PYGM, CREG1, MGLL, MAOA, DNM3, CACHD1, ADAM9, ZNF493, ACYP1, ZNF322, IER3IP1, RNF26, PLEKHM1, PARP4, CNOT6, WSCD1, VAMP7, MID1, ZNF585B, ZNF667, HCST, MANSC1, EPB41L4A, DMBT1, ZFP30, TEC, IL31RA, CPEB3, ZNF30, TSPAN33, FAM168A, ZNF786, NUDT21, NIPAL3, TMED10, SERPINB9, CRACR2A, FAM169A, IFITM3, TBC1D9, TMEM62, KLC1, TRIM22, CDADC1, C2, SLC22A23, FOXN3, ZNF326, FBXW2, ENOX1, WWC2, GAREM1, PTGR1, STX12, LRRC37B, ZNF527, SENP1, TTLL5, TXNRD3, TRIM52, RALGDS, ADAMTS20, IGK, LRRC4, IRF9, ZFP14, GDE1, SH3BP4, ID2, FRMD5, SLC10A7, MINK1, ZFP37, DPYSL2, DMXL1, FOXL1, GLIS3

Column: 41598_2018_31102_MOESM4_ESM.xls-Gene_lists-Unnamed_2
Caption: Table S3
Genes (232): SSX2IP, KLHL36, EID2B, ING4, ZNF658, ZNF264, PDK4, NCOA1, SENP1, C9orf72, LACTB, SLC7A8, B3GALT6, HACE1, SERPINB9, ZNF521, DNAJC28, ZSWIM4, ZNF141, VHL, ZNF429, LSM11, MRPL34, MAP2K4, PDE6D, AKR1C2, RASA4B, ZNF300, UBA7, SCD5, SAMD9, BMERB1, ZNF611, MBTD1, IFI44, PTCHD4, ERAP1, CXCL12, GNPDA2, SNX16, SLC25A12, TRIM16, OXCT1, TRIM9, FYCO1, FANCL, PTBP2, ZNF25, FUCA2, ZFP30, IGF2BP2, ACER2, RRM2B, STAMBPL1, MEST, CMTM3, MCCC2, CEP126, KLHL42, MDM2, GSR, CBX6, GHR, SAMD9L, MT1X, KCNH2, ACYP1, ZNF615, MIMS2, INKA2, SLC12A7, PFN2, FGF2, NIPSNAP3B, TTC39C, TRAM1, ZNF836, BBS7, TRIM22, ARHGAP28, SLC30A1, DENND6A, SPRR2A, PARP9, MT1E, ARRDC4, NAP1L5, IGDCC4, FAM169A, ZNF180, PGM2L1, VSIG10, TMEM25, RFK, PLAAT4, VAMP1, SLC25A27, UST, SYT11, ABCA1, CHIC1, FAM222B, C1RL, TMEM267, SLC49A4, PLSCR4, ZNF714, SKIL, SLC24A3, ZNF568, ZNF783, DRAM1, ZDHHC15, C2, IRAK1BP1, UBE2L6, GDAP2, MRPL36, RETSAT, MANSC1, HSD17B11, SCPEP1, FBXO22, TAP1, ZNF284, RBL1, ZMAT3, VWA8, ATPAF1, SLC36A4, SNN, WWC2, CNOT6, VAMP4, IL34, ZFP14, EGFR, EPHB2, SPATA18, USP12, SHFL, TGFBR1, RNF213, CNP, SLC40A1, HNRNPA1L2, NAAA, PIGB, AVL9, ZC3HAV1, ATP23, TMEM87B, ZNF37A, RAB8B, NBPF1, TLR3, TUBE1, C6orf47, ZNF283, PIEZO2, ESYT3, NUDT21, EPHX1, ZNF430, ANKRD13A, TMTC4, PARP14, RALGAPA2, H3C7, PPT1, DMBT1, GABRE, MINDY2, HPRT1, NQO1, YPEL3, PAIP1, COL14A1, ZNF527, ZNF267, PTEN, MBLAC2, RBBP9, TRANK1, SGSH, TMEM65, SPATA6, PRAMEF10, ALDH3A2, KIF16B, SP110, TEAD2, ERAP2, SAMHD1, MT1F, UNC119, DOCK1, PTPRU, HSDL1, MRPS17, MOV10, SUPT4H1, ABCC5, DTX3L, KBTBD8, FAABTP, RDH10, HSBP1L1, ZNF100, ADAR, CLIP3, SLC46A3, FGL2, CRYL1, ZNF566, KIAA1671, APOC1, ZNF585B, PRIM1, AUH, NRCAM, ZNF667, ZNF91, MEX3A, HNMT, MTCL3, CPEB3, DOK4, RNF26, AADAT, TRIAP1, NET1

Column: 41598_2018_31102_MOESM4_ESM.xls-Gene_lists-Genes_UP
Caption: Table S3
Genes (420): MED28, FGF11, PPIC, CDNF, ZNF83, ZNF669, TSPAN11, FAM120C, PRTFDC1, ZNF652, CECR2, CCDC144A, IRX3, CCP110, ZNF711, PCYOX1, KY, B4GALNT3, MKNK2, BEX4, ZNF780A, PHYH, RFX7, ABITRAM, MAP3K1, EFHD2, ARL4C, C1S, PIK3C2A, PSME1, FAM13C, WASHC4, MYOZ2, INSYN2A, HSPA4L, PPARGC1A, ZNF549, SMAD5, ZBTB44, BBS1, COIL, RAD51C, THRSP, ZNF704, N4BP3, ZDHHC20, FOXO1, PLCB1, CDKL5, CDKN1C, NBPF9, CYFIP2, LRRC37A, BEST3, UMPS, MT1M, SLC38A7, TRAK2, SLC38A6, MCUB, HAUS1, ABAT, IGIP, ANGEL1, MMP19, SP4, FRZB, NBPF14, IFT56, NBPF12, CLDN12, PCDHB15, LPAR4, SLC24A1, DNAI3, RPS6KA3, SPX, SLC25A42, SESN3, MUC20, ERO1B, PXK, GRPEL2, KLHL24, HNRNPU, ARSB, NR1D1, SOX4, KAT2A, LMBRD1, ZNF618, ZNF567, C5, PJVK, PIK3R1, TFAP4, CDK8, PCED1A, SYNE3, KLHL15, TRIB1, IL1R1, HSD11B2, PARP8, DDTL, CDC42SE2, NLRP1, TAS2R14, TXNRD1, RAB27A, DLG2, BMP2K, ELOVL3, ALG10B, POU5F1, MAPK6, CDIPT, NOTCH1, RFTN1, ANKRD10, CAD, TFB2M, KIF3B, RMDN2, HIP1, RAB11FIP1, PIK3IP1, ZNF708, EDNRA, ZC3H6, RARRES1, RASD1, CREBRF, ZNF383, EMC9, ASPA, TLCD1, CCL2, H3-3B, CLEC2B, NEK4, PMS2, HSD17B14, PCMTD1, USP16, ZNF226, OXER1, SYPL1, THRA, PVALB, PPARA, LACTB2, DCLRE1A, CCNE1, FBLN7, GAB1, GRK3, TRO, NEIL1, HOXA5, ZFP90, KIAA1755, NBPF11, USP49, B3GNT9, ADHFE1, SLC47A2, HDAC4, HSPA9, SLF2, CCDC8, STX3, RAB2B, ANKRD16, SPRY1, OR10G8, ATP9A, PYCARD, PRKACG, PLCXD1, FLT3LG, SPMIP4, SHPK, BAZ2B, ANKRD26, IRAK3, ALG10, FDXR, GNAT1, ZNF543, PCDHB14, ZNF45, IMPA2, SAT1, KCND2, IDNK, ANKRD36, LZIC, ZNF583, SNRPN, MMAA, FAM8A1, NIPSNAP2, MAP3K12, SLC16A9, ZNF763, BTBD8, CTSO, ZNF470, RPS6KB1, CNIH2, ZNF577, CCNYL1, CYP27A1, ZNF614, ZNF468, GSTA4, EFS, NAP1L3, KBTBD7, ZNF554, GPM6B, PCDHB13, MXRA5, CMBL, KITLG, BOC, ZNF736, KIAA0825, LONP2, PCMTD2, PDE3A, WLS, VANGL1, TSPYL2, TRPC1, FNIP2, PLD6, DHFR2, FNDC3A, BBS2, NHLRC3, CSAD, C2CD5, NEU4, THYN1, PIPOX, TMX3, LTB4R2, PRMT6, EFCAB7, HBP1, NMD3, FHAD1, BDH2, MZT2B, SULF2, CYGB, CARF, PAPPA, SLC25A34, TMEM150C, ERI2, DENND11, DDB2, CTNNA3, RSBN1L, GUCY1B1, IFT70A, CASP9, ECM2, ENTREP1, OLFML2B, TTC33, IFI16, DIS3L, N4BP2, SLC16A6, KAT2B, GASK1B, PMAIP1, RALGPS2, HPS3, FAM216A, MSH2, SUPT3H, EMP2, TP53INP1, GSTT2B, MAGEA12, ZNF420, H1-6, SEC31B, ZNF610, NFIB, PCDHB12, DMXL2, CADM2, PAG1, ATXN3, PCDHB8, SLC7A4, CYP1B1, TCEA3, PSMB8, TLR1, QSER1, NFIA, TUB, ZNF260, EPB41L2, KBTBD3, GATM, DTNA, TYMS, TRIB2, PABPC5, SEPSECS, LRRCC1, TCP11L2, CPT1A, SYTL3, FBXO36, SPOPL, ERFE, ZNF224, EFEMP1, ZCCHC14, GRAMD1B, SGSM2, SMC6, PNMA1, BLCAP, CDC7, CASTOR2, FAM217B, LYZL2, CADPS2, JADE2, EYA4, MBNL3, MACROH2A2, STOX1, PXYLP1, ZNF268, PCGF6, WDR19, TXNDC16, TSSK3, MPPE1, TRMT5, SECISBP2, LMOD2, PROX1, ZNF559, ZNF227, VWCE, GPHRA, CDKN2AIP, TUBGCP3, DENND5B, PPIL6, C3orf38, ERMARD, DHTKD1, PGM2, RNASEH2B, SVEP1, GADD45G, TUBD1, KLHL5, PRTG, ZNF718, NT5M, CRISPLD2, CYP4V2, HMOX1, ZNF486, NUDT14, PPM1D, B4GALT6, ST3GAL5, ASAP1, PRKN, ZNF235, TMOD2, TMEM245, KLF9, NUDT6, GPC4, DDX3Y, GJD2, POLL, DGLUCY, GDNF, IL10RB, FOXD4, CILK1, IRF2, SLC38A3, DDO, SAP30L, MEGF10, CHD7, PODN, HACD3, NBPF10, KCNMB4, OTOF, ATG10, SPDYE2, CABP7, INSR, ARLN, ZNF483, NAA38, GLMP, PPIL3, TOGARAM1, FAXDC2

Column: 41598_2018_31102_MOESM4_ESM.xls-Gene_lists-Unnamed_5
Caption: Table S3
Genes (849): DCLK2, TMPRSS7, SH3BP4, TM2D2, GXYLT2, TTLL5, AP1S1, SLC17A5, IL15RA, ZNF727, PNP, PALS1, DPYSL3, SLC2A3, XAF1, SLC41A2, ABHD6, CTNNBIP1, SLC2A12, H3C10, BRWD3, ATL1, AOX1, SLC16A13, USP18, CCND3, SMIM8, CD83, SRPK2, NXPE3, ARPC5, STXBP6, GDE1, CCDC148, HGSNAT, ZNF786, PTGES, RHOD, ARHGEF35, IFT52, DTD2, CDCA7L, TNRC6A, TNFSF18, IGFBP6, NENF, C3AR1, HDGFL3, ADAM9, ABCD2, MSS51, OSBPL3, LRIG1, NLRP10, ATP8B1, DENND1B, EYA1, SPR, IRF9, C1QTNF1, APLF, XKR6, RAB3B, MLXIP, GAREM1, ACP6, DNAJC12, CCDC125, SLC35F2, EPB41, FOXN3, ZNF808, REEP2, COMMD8, FMR1, ACER3, TIGD7, TAGAP, ATP2B4, STX12, GALNT16, HTATIP2, ADSS2, CEP290, PIGM, HEXD, CNRIP1, ZNF883, DHRS11, IL15, LHX4, ZNF493, KIAA0319, STYK1, SPIN3, MAP3K3, CDC42EP4, AKR1C3, HSD3B7, ANXA3, SLC48A1, SORCS2, SLC2A10, GCLC, H2BC9, SRSF8, KIAA1143, GLIS3, LGALSL, WASF1, SCN8A, UBXN2B, NHERF1, ZNF266, SEMA3E, IPO13, CASK, SH3BGRL2, SOX15, ELOVL5, ARL17B, ARRB1, DAAM2, C17orf100, SCN2A, CCL27, ACCS, ADAMTS20, CROT, RAVER2, TFCP2L1, CYBRD1, PRKAG2, SLC39A6, PIP4K2C, UVRAG, RASA4, WIPI2, ANO8, TSPAN33, NFKBIE, POU4F1, SEC11C, SLC9A4, CLU, IFIT1, DUSP5, PPIAL4G, SLC38A4, REEP3, FAM13B, CRHBP, PATJ, ARV1, PAPSS2, HMGN5, ESM1, FAM171B, DOCK5, TSPAN2, CDADC1, UBAP1, ACSF2, RAMAC, TIPE1, SLC35B4, PIERCE1, SGK3, FAS, ITGBL1, C11orf71, TMEM171, ATP1B1, HOMER1, ZMYM3, TNFRSF9, ZBTB1, STAT1, LRRC37B, QPRT, ID2, CYB5D2, GRIA1, KCNMA1, ABHD18, ERMAP, PCNX2, SFMBT2, NMRAL1, TMEM243, TTLL7, CYP2R1, ABL2, CELA3A, MT1A, WSCD1, MAMSTR, SRXN1, OGFRL1, CCDC30, CAMK2G, IFI6, PAIP2B, SMS, SCAMP5, P2RX4, TM4SF20, THOC3, PGAM1, RRAD, RNFT2, CEL, CAMK2N1, CEBPE, MCTP1, PTGR1, TMEM198, VAMP7, NIPA1, EPHA4, PPP2R2B, UBXN8, RIGI, ABHD17C, RBBP8, FAM168A, VEPH1, SLC47A1, COQ3, ABRACL, IGFBP7, GSG1, COG5, SPOCK1, OR2M5, ARRDC3, LY6E, DEFB113, TCN2, DNM1L, KLHL4, IL18, FETUB, KIAA0930, CD320, ZNF154, OR2J3, SLC39A11, STAT5A, NAP1L2, TRIM21, PCDH9, MACIR, SH3RF1, CALCRL, RETREG1, SENP2, ZNF845, MYBPHL, CPT1C, CDR2, TUBB2A, IMPA1, PPIP5K1, GRK4, RBCK1, RPL39L, PISD, ADAM12, SLC35A3, IFITM2, SLC25A23, MAP2, GCFC2, CHKA, CPA4, OAS2, C19orf73, THEM4, SNX24, MINK1, ENOX1, HCST, MX2, STARD3NL, LPCAT2, PIP4P2, ZNF32, CAPN2, PCCB, CAVIN2, CDK7, SOX13, SLC31A2, MAP9, PDE8A, EEIG2, SRGN, EDN1, PCYT1A, MMD, MOCOS, NAGPA, EPSTI1, RAPGEF2, SFXN1, EFR3B, IFI27, FAM219A, INPP4A, GDAP1, ZFP36L1, IL31RA, FERMT1, MGST1, PARM1, TBC1D14, SPRED1, THAP10, PCSK6, KIAA1217, ZNF345, OAS3, EFNA4, ZNF630, WDR76, ZNF582, CDO1, FAM135A, BBS9, PAMR1, PITHD1, AKR1B15, MT2A, CYB5R4, RCOR1, APOL1, OPN3, STXBP1, TRIM52, ATG16L1, CLCF1, DCUN1D4, IFITM3, ANKRD28, PLCB4, ZSWIM6, DYM, TSPAN12, GULP1, YIPF6, EFR3A, SH2D4A, FRMD5, MGLL, SMURF2, TBC1D8B, LHFPL2, ADRA2A, USP27X, SETBP1, SH3D19, ILRUN, CREBL2, ASIC1, NOCT, IFI44L, CLN3, PAQR3, ZSWIM1, TNFSF15, CDC50A, H2BC11, PTPN14, IER3IP1, EMP1, CAMTA2, LYRM7, FGFR1, UBE2E3, SFN, PHF11, TXNRD3, GTF2F2, HIBCH, GCC2, ROBO1, CCDC85A, USP54, RWDD3, GLA, STAT2, BST2, LPXN, ZNF738, TMED10, PARP12, MALT1, CNTD1, TWSG1, ZC3HAV1L, STS, HERPUD2, XTBD1, NFATC3, ARHGAP26, ZNF594, PUS7L, PLEKHM1, H2AC1, MEGF9, RPP40, BNC2, SLC39A8, GLIPR1, MID1, IDH3A, SGPL1, ZNF846, ATG9B, FIG4, PLBD2, CADM4, PDCD1LG2, SPATA13, LGMN, PHACTR1, IGK, ZDHHC16, RNF135, CA7, KIF3C, GPRC5A, GNPTAB, FAM111A, SLC16A4, DHRS7, DNAJC24, ZC4H2, FBXW10B, ZNF613, KLF10, KRT7, SCN3A, IDE, HYKK, BIRC3, TFPI, ARSK, NBEA, ZNF219, UPF3B, ZNF570, GBP3, GPRIN1, DIO2, ACOT1, MPZ, DFFB, FUCA1, TNKS2, CHML, BLVRB, TXN, STK4, CLTC, ZNF461, NCOA3, ZFP69, MYPOP, PTPRQ, POPDC3, ARHGEF26, PRRG4, ZNG1A, CEP15, OCIAD2, C1orf53, CACHD1, LAYN, AKR1B10, SBF2, ZFP37, TNFRSF14, MAPK8IP1, B4GALNT1, ABCC3, CPVL, TMOD3, COBL, HCN3, KCNK6, ZNF699, PITPNM2, FAM180A, XPA, MPZL3, SPAST, IFIH1, NHERF2, DCAF10, DNM3, ANKFY1, TRIM2, PLA2G12A, AP3B1, ZDHHC13, XDH, CREG1, HKDC1, RIMBP3B, SLC39A3, ZNF793, COQ2, LIPH, FGF5, SPTLC1, ARL17A, CISD1, TENM4, CMTM4, TMED8, BCAT2, FBXW10, PARD6A, GAL3ST4, FOXL1, FAM91A1, AP5B1, VPS4B, CASP4, PDP2, RAB8A, ELF4, GPR135, GALNT5, MORN4, KCND3, G6PD, BMAL2, CPNE8, PSORS1C1, ZNF578, ZNF329, BLOC1S2, PDE5A, RAB27B, H2AJ, VGLL3, KCTD2, NCOA2, PLD5, IGFBPL1, IFIT3, INHBB, EPHA2, HSPA2, ANG, DEDD2, FGF1, CENPO, ZNF799, VCL, NIPAL3, TTPAL, HACD2, RAF1, DDHD2, ALG6, ITPR3, TBCCD1, SQOR, FLNB, MAP3K5, ZNF675, FNBP1L, ZNF462, ZXDA, OSR1, PARP4, LRRC37A3, POGLUT2, LRIF1, ERG28, GNB4, PLA2R1, ADM, KIAA1328, TKT, SSX4, DNASE2, APOL2, CDH8, STEAP3, ACKR3, TNFSF12-TNFSF13, NDRG3, ZNF30, TMEM217, MYCBP2, FGD6, SVBP, COMMD7, CYP26B1, RAB3GAP1, SMIM13, SLC9A2, EDNRB, GLTP, CD2AP, CLDN15, TST, PLSCR1, CDON, DDX60, FHL2, OSBPL11, MYADM, DPYSL2, UHMK1, MAOA, PAFAH1B3, ENTPD4, STON2, TMEM62, STX18, CRACR2A, PYGM, ATP13A2, BPHL, IL17RA, SLC10A7, DISP2, MRFAP1L1, TMEM178B, KIAA0513, SHANK2, RALGDS, GABARAPL1, ABHD15, MVB12A, ZNF774, GDPD1, TEC, PLS1, ZNF782, ZNF320, DMXL1, NEO1, EPN2, SLC18B1, PEG10, BEND7, L3HYPDH, BAIAP2L1, CLDN1, PLAAT5, KIF21A, PPIF, OAS1, DIRAS3, ZNF354A, FLVCR1, ME1, ZNF248, RELL2, POLR3G, SPTLC3, VPS13A, KLC1, MADD, NLK, ATP6V1A, TCF7L2, ENPP5, SFRP4, ZNF418, SYNPO, LRRC4, BHMT2, LRRC8B, ZNF117, ZNF705G, NUAK1, ZNF585A, CDKL4, ULK2, HERC6, MOCS2, HS3ST5, PACC1, ABCC2, MX1, RPS6KA6, LY96, OXTR, LACC1, MAN2B1, MTFR1, ZNF23, ZNHIT6, SOX9, C6orf15, CHIC2, ZDHHC18, SMARCD1, RNF144B, ACTR3C, CPEB1, ZNF184, VNN1, TCFL5, SEMA4F, MR1, GPAM, AHCYL2, GCLM, EPB41L4A, SLC15A3, FBXO21, SLC22A23, FJX1, GREB1L, CYB561D1, CNEP1R1, PTX3, ZNF354C, UBN1, GPR137B, SAMD5, SMYD3, SLC22A5, ZNF814, FBXW2, PEX6, LRP11, EVI5, ZNF518B, TGFBR2, NMI, MOXD1, ZNF436, COL8A1, DLG5, PPL, FANCF, CEP120, MYD88, JAK1, TBC1D9, SLC1A1, LYSMD2, DCAF17, SRI, MIEF1, ADRA1B, SCN3B, ANO4, CLGN, TMEM116, MOK, CDK14, CRAT, KCTD7, ALDH2, POMGNT2, VPS41, NBPF3, NCOA7, MED21, STPG1, MAB21L1, ZNF607, TRIM45, PRKCI, ZNF560, ZNF326, TM4SF4, OR7A5, LRBA, ENPP4, RFFL, NAA35, SLC30A7, FAT4, PPP1R9A, ARHGAP18, NLGN2, CACNB3, LRATD1, UBE2V1, IFITM1, TUBG2, DDR1, ELMOD1, ISG15, INTS6L, N4BP2L1, PREX1, PARP6, PTPRK, SLC9A6, KANSL1, TMEM160, LRIG3, NIPSNAP3A, WFS1, YKT6, LBR, NABP2, DHCR24, ADAM23, UCHL1, PNPLA3, ZNF514, SMOX, FOSL1, ANKRD2, USP31, EFNA5, STX6, FRRS1, HFE, YIPF1, CEMIP2, KRT34, ABHD5, NMB, CLIC2, SLC7A11, AFTPH, SERP2, TM7SF3, CFAP20DC, IGFBP5, COTL1, AP1AR, PARP15, ZNF232, GBP1, SLC25A17, PCSK1, LCLAT1, MYBL1, ZNF322, GSAP, AP3B2, NECAP1, DYNC1I1
